Source: Rummagene, which extracts columns of genes from supplementary tables. Genes are given as human symbols even where the study used another organism, and not in the table's order.

Genes (97): ABCC1, ACAD9, ACSL5, ALG3, APOB, ARL6IP5, ASAP2, ATP1A1, ATP5F1A, ATP5F1B, ATP5F1D, ATP5MG, ATP5PO, B2M, BOD1L1, BRI3BP, CAV1, CERS2, CFAP210, CHD8, CNIH4, COL1A1, COL1A2, COL3A1, CPT1A, DCAF8, DCD, DDB1, DDX41, DENND2C, EI24, ENDOD1, ERMP1, FAM241B, FAT3, GCN1, GOLT1B, GPAT3, HACD3, HMGA1, HSPA1B, HSPA5, HSPA8, HSPD1, IGLL5, IMMT, IPO5, IPO8, ITIH2, KDSR, KIAA1671, KPNB1, LGALS1, MTPAP, NEB, PARD6G, PDHA1, PFN1, PHB1, PHB2, PIP, PRKDC, PRMT5, PRORP, PRRC2A, RALGAPA2, REEP5, REEP6, RPLP0, RPN1, RPN2, RPS14, RPS5, RTN4, SLC16A3, SLC1A3, SLC1A5, SLC25A3, SLC39A14, SLC3A2, SMIM11, SPARC, STIM2, STT3A, SURF4, TDO2, TMEM109, TMEM238L, TNPO1, TNPO3, TOMM22, TTBK2, TTN, VCP, VKORC1, VWA7, XPO1
Column: elife-53734-supp4.xlsx-Sheet1-Unnamed_1
Caption: List of proteins that were found to interact with FORCP-FLAG in IPs followed by mass spectrometry

Paper: PMC7673786
